Paper: PMC4167545
Gene lists read by software from the paper's tables and supplementary files (Rummagene). Names were converted to human gene symbols, whatever the organism studied; row order is not kept.

Column: pone.0103988.s007.xlsx-paper_mutation_table-Unnamed_2
Caption: Discordant data between these three techniques were checked manually using the raw sequence data. **Table S4**  Overview table of all mutations detected in the 39 cell lines measured by exon sequencing (SOLID and Tam-Seq), Sanger sequencing and SNApSHOT analysis. (XLSX)  Click here for additional data file
Genes (45): APC, ARID1A, BARD1, BRAF, BRCA1, BRCA2, BRIP1, CHD8, CREBBP, CSNK2A1, CTBP2, CTNNB1, CUL1, DAAM2, EGFR, EP300, FZD1, FZD3, HRAS, KRAS, LEF1, LRP5, MAP3K7, MMP7, MYC, NF1, NFAT5, NFATC3, PALB2, PIK3CA, PPP3R1, PRICKLE1, PRICKLE2, PTEN, RAD50, RB1, ROCK1, ROCK2, SENP2, SMAD4, TCF7L2, TP53, TPX2, VANGL1, VANGL2

Column: pone.0103988.s008.xlsx-Morphologie_genes_Fig5-Unnamed_2
Caption: genes and 18 microRNAs differentially expressed between the three morphological subtypes (permutation derived p<0.05) (**Table S5**)  Morphological subtype associated genes (n = 1141) and microRNAs (n = 18). The table includes the corresponding cluster (High in Spindle, High in Round, High in Epithelial) as well as whether the gene is an extracellular matrix component according to Hynes et al. [71]–[73].(XLSX)  Click here for additional data file
Genes (1026): AACS, ABCA1, ABCA3, ABCC4, ABCD2, ABCG2, ABHD2, ABHD4, ABI3BP, ABL2, ABLIM3, ABTB2, ABTB3, ACO1, ACOT2, ACSL4, ACSM2B, ACTA2, ACTN3, ACTN4, ACTR3B, ACVR1, ADAM12, ADAM19, ADAMTS1, ADAMTS6, ADAMTSL1, ADGRL1, ADORA2B, AEBP1, AFAP1, AFAP1L1, AFDN, AFF3, AGBL3, AGL, AGPAT3, AHNAK, AK5, AKAP12, AKT3, ALCAM, ALDH5A1, ALG13, ANAPC16, ANGEL2, ANGPT1, ANKRD1, ANKRD16, ANKRD46, ANLN, ANPEP, ANTXR2, ANXA2, ANXA3, ANXA9, AOX1, AP1M2, AP3B1, APBB2, APH1B, APIP, APOL1, APOL6, APOLD1, ARAP2, ARAP3, ARG2, ARHGAP18, ARHGAP19, ARHGAP22, ARHGAP29, ARHGAP4, ARHGAP8, ARHGEF35, ARHGEF5, ARL1, ARL15, ARL5B, ARMC9, ARSB, ARSG, ARSJ, ASAH1, ASAP1, ASAP2, ASB1, ASPH, ATCAY, ATF5, ATP8B2, ATP9B, AXL, B3GNT3, BAALC, BAG3, BAIAP2L1, BASP1, BCAR3, BCAT2, BDNF, BGN, BIVM, BLID, BMERB1, BSPRY, BTBD10, BTN3A3, C10orf88, C19orf33, C1orf21, C1orf210, C1orf54, C2orf15, CA11, CA14, CAB39L, CABCOCO1, CACNG7, CADM4, CALCOCO2, CAP2, CASP4, CAV1, CAV2, CAVIN1, CBLC, CCBE1, CCDC117, CCDC126, CCDC144A, CCDC3, CCDC68, CCDC80, CCN1, CCN2, CCNE1, CD109, CD151, CD44, CD59, CDC42EP3, CDH1, CDH13, CDH5, CDKN1B, CDS1, CEP170, CEP192, CEP76, CFAP20DC, CFAP298, CGN, CHAC1, CHKA, CHMP1B, CHMP4C, CHRDL1, CHRNB1, CHST11, CITED1, CKAP4, CLCN3, CLCN5, CLDN7, CLEC2B, CLIP4, CLMP, CLSTN3, CLYBL, CMTM4, CNIH3, CNKSR1, CNNM1, CNNM2, CNRIP1, CNTNAP1, COL12A1, COL1A1, COL1A2, COL5A1, COL5A2, COL6A2, COL6A3, COL8A1, COMP, COPZ2, COQ6, CORO2B, COX14, CPA4, CPAP, CPEB3, CPED1, CPLX3, CPNE7, CPT1C, CREG1, CSF1, CSPG4, CSRNP2, CSRP1, CTSL, CUBN, CXADR, CXCL12, CXCL16, CXCL5, CXCL6, DAB2, DCBLD1, DCBLD2, DCLK2, DCLRE1A, DDIT3, DDR1, DDR2, DENND1B, DENND3, DENND5A, DHCR24, DHRS11, DHTKD1, DIAPH1, DKK3, DLC1, DLG4, DLX1, DLX2, DLX5, DLX6, DMAC2L, DMTN, DNASE2, DNM1, DNMBP, DOCK10, DOCK11, DOCK2, DOCK8, DOK6, DPYSL3, DRAM2, DRAP1, DSC2, DSE, DSG2, DSP, DST, DTL, DUSP16, DUSP6, DUSP7, DYM, DYNC1H1, DZIP1, E2F5, E2F7, ECH1, ECI1, ECI2, EDIL3, EFEMP1, EFHD2, EFNA1, EFNA3, EFR3B, EGFR, EHD2, EHD4, EIF2S3, EIF4H, ELAC1, ELAPOR2, ELK3, ELL2, ELOVL2, ELOVL3, EMP3, ENG, ENPP1, EPB41L4B, EPCAM, EPG5, EPHA3, EPHA6, EPHB2, EPS8, EPS8L2, ERBB2, ERBB3, ERRFI1, ESCO1, ESM1, ESRP1, ESRP2, ETS1, ETS2, ETV1, ETV4, EVA1A, EVI2A, EVI2B, EXOSC8, EXPH5, EXT1, EZR, F11R, F2R, F2RL2, FAAH, FAAH2, FAH, FAM114A1, FAM180A, FAR2, FBN1, FBXO16, FBXO2, FGD1, FGD4, FGF2, FGF20, FGF5, FGF9, FGFR2, FHDC1, FHL3, FIBIN, FJX1, FKBP10, FLI1, FLNB, FLOT2, FLVCR1, FMN2, FMNL3, FN1, FNBP1L, FOLR1, FOSL1, FOXD1, FOXP1, FRAS1, FREM1, FRMD4A, FRMD6, FUCA2, FZD3, G0S2, GABPB1, GABRA3, GABRE, GALNT10, GCH1, GEM, GFPT2, GLB1L2, GLI3, GLIPR1, GLIS3, GLS2, GLT8D2, GLYATL2, GNAI2, GNG2, GNPTAB, GOT1, GPLD1, GPR107, GPR160, GPR162, GPR176, GPR39, GPRC5A, GPRIN3, GRAMD2B, GREM1, GRHL1, GRINA, GRPEL2, GSTA4, GSTO2, GTF2F2, GTF2I, GYG1, H2AC16, H2AC25, H2BC26, H3C11, HAS2, HEG1, HELB, HGF, HHIP, HJURP, HLA-DPA1, HLA-DRB5, HLCS, HMGCS1, HMOX1, HOOK1, HOXB2, HOXB5, HOXB6, HOXC10, HOXC11, HOXC12, HOXC8, HOXC9, HOXD10, HRH1, HSD17B14, HSD17B8, HSPG2, HTATIP2, HTR1A, HTR1D, HYCC1, IARS1, IARS2, ID4, IDO1, IFI16, IGFBP4, IGSF3, IKBKB, IL13RA2, IL1R1, IL21R, IL31RA, IL6ST, IL7R, INF2, INHBA, INHBE, INPP1, INPP4B, INSR, INTS6, IRF6, ISYNA1, ITGA3, ITGA4, ITGA5, ITGA6, ITGBL1, ITPRID2, JADE3, JAK1, JAM2, JCHAIN, JMJD8, JUN, JUP, KANK1, KAZALD1, KBTBD6, KCNB1, KCNMA1, KCNQ5, KCTD4, KDF1, KIAA1549L, KIAA1586, KIF13B, KIF20A, KIF5A, KLF12, KLF7, KLHDC2, KLHL11, KRABD4, KRT18, KRT19, KRT8, KRTAP3-1, KTI12, L2HGDH, LAIR2, LAMA3, LAMA4, LAMA5, LAMP3, LARGE2, LARP6, LAYN, LDLR, LEMD3, LGALS3BP, LGMN, LGR6, LHFPL2, LHFPL6, LHPP, LIMK2, LIN28A, LLGL2, LMBR1, LMNA, LMO4, LMTK2, LNX2, LONP1, LOX, LOXL1, LPAR1, LPAR2, LPCAT3, LPXN, LRBA, LRIG3, LRRC1, LRRC17, LRRC28, LRRC49, LRRC8B, LRRC8C, LRRK1, LRRN3, LRRTM3, LSAMP, LSM14A, LSR, LTBP2, LTBR, LURAP1L, LY96, LYPD1, LYRM4, LYST, MACF1, MACROH2A2, MAL2, MAP1B, MAP3K12, MAP4K4, MAP7, MAPK6, MARVELD3, MDM2, MDM4, ME3, MEOX2, MET, METTL8, MFAP3L, MGAT4B, MGMT, MGST2, MLLT10, MLPH, MMAA, MMP10, MMP15, MMP16, MMP2, MMRN1, MOB3B, MPP4, MPRIP, MPZL2, MPZL3, MRC2, MRPL42, MSN, MT1H, MTARC1, MXD1, MYC, MYCBPAP, MYH9, MYO18A, MYO1B, MYO1D, MYO5A, MYO5B, MYOF, NABP1, NALCN, NARS1, NAV1, NAV2, NAV3, NCEH1, NDUFC1, NEBL, NECTIN3, NEDD4, NEK6, NEXN, NFATC4, NFIC, NFIX, NHSL3, NIBAN2, NID1, NIPAL1, NIPSNAP1, NKAIN1, NLRC5, NLRP1, NMT2, NMU, NOTCH2, NRP1, NRP2, NRXN1, NT5E, NTF4, NTNG1, NUP133, OASL, OCIAD2, ODAD2, OGDHL, OLFM1, OLFM2, OR52E6, ORC3, OSBPL10, OTUB2, OVOL1, OVOL2, P2RX4, PACS1, PAK3, PAK4, PALM2AKAP2, PARD6B, PARL, PARP12, PARVA, PATJ, PAX2, PAX3, PBX3, PCBP4, PCM1, PCOLCE, PCP4, PDCD1LG2, PDE4D, PDGFRL, PDLIM3, PDLIM4, PECR, PEX1, PGF, PHF21A, PHLDA1, PHYH, PI15, PI3, PIGH, PIGN, PIK3CB, PILRB, PIP4K2A, PIP4K2C, PITPNC1, PKIA, PKP2, PKP3, PLAT, PLEC, PLEKHA7, PLEKHB1, PLEKHH2, PLIN2, PLLP, PLS1, PLXNA2, PMAIP1, PML, POC1B, POLK, POP5, POPDC1, POPDC3, POR, POU1F1, PPARG, PPP1R18, PPP1R3E, PPP2R2B, PPP3CA, PRAF2, PRAME, PREP, PREX1, PRKCA, PRKCZ, PRKD1, PRKG1, PRPS2, PRR14L, PRR16, PRRX1, PRSS16, PRSS23, PRSS3, PRSS8, PSD3, PSMB1, PSMB8, PTAFR, PTCD2, PTGFR, PTK2, PTN, PTPN1, PTPN14, PTPN6, PTPN9, PTPRS, PTX3, PXDC1, PXN, QKI, QRFPR, QSER1, QSOX1, RAB11FIP1, RAB11FIP4, RAB17, RAB30, RAB39B, RAB3B, RAB3IP, RAB4A, RAB5B, RABL2B, RALB, RALGAPA2, RALGPS1, RALGPS2, RAP1GAP, RASA3, RASGEF1B, RASGRF2, RASL11B, RASSF3, RASSF7, RBM11, RBM24, RBM3, RBM48, RBM5, RCBTB1, RCHY1, RCN1, RCOR2, RCOR3, REEP2, RERGL, RFTN1, RGL1, RGMB, RGS1, RGS16, RGS17, RGS2, RGS4, RHOBTB3, RHPN2, RIN1, RIN2, RNF20, RNF43, RNMT, ROCK1, ROR1, RPP38, RPS6KA1, RRAGB, RSL1D1, RSL24D1, RSPO2, RSU1, RTKN, RTN4, RTTN, S100A10, S100A14, SACK1H, SACS, SALL4, SAMD3, SAMD9, SATB2, SCAMP1, SCHIP1, SCML1, SCN8A, SCNN1A, SCYL2, SDCBP, SDR42E1, SEC11C, SEC23B, SEC63, SEH1L, SELENOI, SEMA4A, SEMA7A, SERINC3, SERPINB1, SERPINE1, SERPINE2, SERTAD4, SESN2, SFMBT1, SGCG, SGMS2, SGTB, SH2D3A, SH3BGR, SH3BGRL, SH3BP4, SH3TC2, SHC1, SHC3, SHISA2, SKIDA1, SLC11A2, SLC12A8, SLC16A2, SLC18B1, SLC20A1, SLC22A15, SLC22A5, SLC25A13, SLC25A21, SLC25A23, SLC25A40, SLC29A2, SLC37A1, SLC38A5, SLC39A13, SLC39A8, SLC43A1, SLC44A3, SLC47A1, SLC6A12, SLC7A7, SLC9A7, SLC9B2, SLFN11, SLFN12, SLFN13, SLPI, SMAD3, SMARCA2, SMARCD3, SMURF1, SNRPN, SNX19, SNX27, SNX33, SOCS2, SOCS6, SP100, SP140L, SPATA18, SPATS2L, SPINT1, SPINT2, SPOCD1, SPRED1, SPRING1, SPRY2, SPRY4, SRD5A3, SRPX, SRPX2, SSH3, ST14, STAC, STARD13, STARD8, STC2, STEAP3, STING1, STK17A, STOX1, STRIP2, STX19, STXBP2, SUCNR1, SUDS3, SULT1A2, SULT2B1, SULT4A1, SUMO3, SUOX, SV2A, SV2B, SYNC, SYNJ2, TAGLN2, TAGLN3, TBC1D2B, TBC1D4, TBX2, TBX3, TC2N, TCF12, TDG, TDRD3, TDRD6, TEX15, TFCP2L1, TGFB1I1, TGFBI, TGFBR2, THBS1, THBS2, TIE1, TIGAR, TIMP2, TJP3, TLCD1, TLCD3B, TLN1, TLR4, TM7SF2, TMBIM4, TMEM120B, TMEM125, TMEM139, TMEM144, TMEM147, TMEM154, TMEM168, TMEM169, TMEM170A, TMEM200A, TMEM216, TMEM254, TMEM268, TMEM37, TMEM43, TMEM50B, TMEM65, TMX3, TNC, TNF, TNFAIP1, TNFRSF10B, TNFRSF19, TNFRSF1A, TNS2, TOX2, TPM1, TPP2, TRAM2, TRAPPC6A, TRDMT1, TRERF1, TRIAP1, TRIO, TRPS1, TSGA10, TSHZ3, TSPAN1, TSPAN31, TSPAN5, TTC39C, TTC8, TWIST1, TXNL4A, UFM1, UGT8, UNC119, UROS, USP54, UTP23, UTRN, UTS2B, VAMP8, VEGFC, VHL, VIM, VMO1, VPS35L, WARS1, WDFY1, WDFY2, WIF1, WNK4, WWC1, XK, XKR5, XPOT, XYLB, ZBED2, ZCCHC24, ZCCHC8, ZDHHC15, ZDHHC22, ZDHHC23, ZEB1, ZEB2, ZFHX4, ZFP36L1, ZFP69B, ZNF165, ZNF223, ZNF239, ZNF280D, ZNF354A, ZNF385D, ZNF410, ZNF441, ZNF442, ZNF552, ZNF557, ZNF558, ZNF569, ZNF627, ZNF641, ZNF701, ZNF711, ZNF77, ZNFX1
